Paper: PMC6889934
Gene lists read by software from the paper's tables and supplementary files (Rummagene). Names were converted to human gene symbols, whatever the organism studied; row order is not kept.

Column: ijmm-45-01-0175.nxml--A_Upregulated_mRNAs
Caption: hypoxic conditioned medium (Fig. 3B). The top 40 differentially expressed mRNA are listed in **Table I**  Top 20 upregulated and downregulated mRNAs in human fetal lung fibroblasts (HFL-1) cultured in hypoxic conditioned medium from human mast cells (HMC-1) and normoxic controlsmRNAsTNFSF8IL36RNCYP19A1BEST3IL24WTAPP1STC1ESM1CCL3L3MMP10IL36BTHBDCSF2DCSTAMPIL1BSHISA2LCE1CEREGPTGS2SERPINB2/10B, Downregulated mRNAsMUC19USH2ATACR3ADH1BRSPO2CDSNITIH5SMTNL2RNU2-52PPTGDR2ASTN1SPTBOGNLADNFE2GPR20MUC22TMEM37ABCA9DNAH2
Genes (36): ABCA9, ADH1B, ASTN1, BEST3, CCL3L3, CDSN, CSF2, CYP19A1, DCSTAMP, DNAH2, EREG, ESM1, GPR20, IL1B, IL24, IL36B, IL36RN, ITIH5, LCE1C, MMP10, MUC19, MUC22, NFE2, OGN, PTGDR2, PTGS2, RSPO2, SHISA2, SMTNL2, SPTB, STC1, TACR3, THBD, TMEM37, TNFSF8, USH2A
